Paper: PMC5003672
Gene lists read by software from the paper's tables and supplementary files (Rummagene). Names were converted to human gene symbols, whatever the organism studied; row order is not kept.

Column: v1.xml-Table_1-Gene
Genes (6): CRAT, OGG1, IL6, ICAM1, F3, NR3C1

Column: v1.xml-Table_3-Gene
Genes (5): IL6, NR3C1, CRAT, ICAM1, F3
